Paper: PMC9446737
Gene lists read by software from the paper's tables and supplementary files (Rummagene). Names were converted to human gene symbols, whatever the organism studied; row order is not kept.

Column: 12916_2022_Article_2483.nxml--Exposure_drug_target
Caption: All genetic variants used as instrumental variables had F-statistics above **1**  Gene regions and corresponding positions used for different drug targetsBeta1-adrenoceptor blockersCalcium channel blockersCACNA1DCACNA1FCACNA1SCACNA2D1CACNA2D2CACNB1CACNB2CACNB3CACNB4CACNG1
Genes (10): CACNA1D, CACNA1F, CACNA1S, CACNA2D1, CACNA2D2, CACNB1, CACNB2, CACNB3, CACNB4, CACNG1
